Paper: PMC7517358
Source: Rummagene, which extracts columns of genes from supplementary tables. Genes are given as human symbols even where the study used another organism, and not in the table's order.

Column: Data_Sheet_1.docx-0-Gene_symbol
Caption: included as negative controls. The primer sets designed for PCR amplification are shown in **Supplementary Table S3**  Click here for additional data file
Genes (68): EPHB6, CSRP2, CD74, ANOS1, CDKN2B, PDPN, GFPT2, ARMCX2, CDK16, DIRAS3, LCN2, TIMP3, ANTXR2, ID3, SUGCT, RAB20, CD3G, DZIP1, HBE1, ALDH1A1, TM4SF19, CLDN1, NTS, MAGEA11, SOHLH2, REEP2, COXFA4L3, CYP4F3, IL32, KLF9, OLFM4, KYNU, ATP8A2, ADIRF, S100P, NDRG1, GASK1B, RRAD, CD38, IL27RA, POF1B, ID2, LOX, CFB, TMSB15A, GABRA2, PRG2, FHL2, HOXD10, SERPINB10, TSPAN13, ZDHHC11, IGLL1, CPE, TSPAN5, PTPN22, CCND2, PCDH10, PMAIP1, TNFRSF8, HOXD11, ELP5, GYPC, SFRP1, UBE2L6, ENC1, SERPINE1, NDST3

Column: Data_Sheet_1.docx-1-Gene_symbol
Caption: included as negative controls. The primer sets designed for PCR amplification are shown in **Supplementary Table S3**  Click here for additional data file
Genes (9): TIMP3, OLFM4, DIRAS3, CDKN2B, LCN2, CLDN1, EPHB6, FHL2, SERPINE1

Column: Data_Sheet_1.docx-2-Gene_symbol
Caption: included as negative controls. The primer sets designed for PCR amplification are shown in **Supplementary Table S3**  Click here for additional data file
Genes (5): CDKN2B, POF1B, ANTXR2, DIRAS3, ALDH1A1
